Gene lists read by software from the paper's tables and supplementary files (Rummagene). Names were converted to human gene symbols, whatever the organism studied; row order is not kept.

Genes (30): ABCA1, ABCB1, ADIPOQ, AHR, AKT1, ATM, CASP3, CXCL2, CYCS, CYP3A4, EGFR, GATA3, HMOX1, IL6, JUN, MAPK1, MAPK8, MIF, MMP1, MMP2, MMP9, NOS1, NOS2, NOS3, NQO1, SERPINE1, STAT3, TP53, TTR, VEGFA
Column: antioxidants-13-00319.nxml-Table_2-Gene_ID

Paper: PMC10967939
